Gene lists read by software from the paper's tables and supplementary files (Rummagene). Names were converted to human gene symbols, whatever the organism studied; row order is not kept.

Genes (32): APBB1IP, APBB2, ARL4C, C1QTNF7, CNIH4, CXCL12, DIRAS3, DLC1, EBF3, HAS2, IL15, KCNIP2, LDHB, LGI2, MBNL1, MMD, NFATC2, PDE5A, PDGFD, PIK3CG, PLCB1, RAB3C, RLF, RXFP1, SLC16A2, TCF12, TMOD2, TOX, TRAPPC6B, WASF3, WBP1L, ZNF385D
Column: 41598_2022_Article_9093.nxml--Gene_symbol
Caption: For the first analysis, we examined whether miR-**3**  Selective literature of predicted target genes that were negatively correlated to miR-203a-3p, miR-375 and miR-31-3p, whilst significant after our meta-analysis (miR-203a-3p and miR-375) or FDR significant (miR-31-3p) after correlationARL4CMBNL1SLC16A2RLFPDGFDTCF12WBP1LPDE5AAPBB2ZNF385DCNIH4MMDHAS2CXCL12LDHBTRAPPC6BAPBB1IPEBF3NFATC2PLCB1RXFP1DLC1TOXC1QTNF7PIK3CGIL15DIRAS3WASF3LGI2KCNIP2TMOD2RAB3C

Paper: PMC8980043
